Paper: PMC13779592
Source: Rummagene, which extracts columns of genes from supplementary tables. Genes are given as human symbols even where the study used another organism, and not in the table's order.

Column: v1.xml-Table_1-Transcript_Name
Genes (16): RHOQ, GLI1, GABRA3, BLCAP, SLC22A3, PODXL, AZIN1, METTL3, CDK13, WT1, IGFBP7, CDC14B, COPA, RHOA, FLNB, RNF123

Column: v1.xml-Table_2-RNA_Target
Genes (7): AZIN1, GABRA3, RHOQ, PODXL, IGFBP7, GLI1, CDC14B
